Paper: PMC12363405
Gene lists read by software from the paper's tables and supplementary files (Rummagene). Names were converted to human gene symbols, whatever the organism studied; row order is not kept.

Column: JHA2-6-e70126-s003.docx-0-ARID1A
Genes (9): CD58, B2M, CD79B, BCL6, CDKN2A, BRAF, CARD11, BCL2, CD79A

Column: JHA2-6-e70126-s003.docx-0-CDKN2B
Genes (9): FBXO11, ID3, EZH2, EP300, FAS, GNA13, CREBBP, FOXO1, CIITA

Column: JHA2-6-e70126-s003.docx-0-IGLL5
Genes (9): MFHAS1, MYD88, ITPKB, NOTCH2, MYC, IRF4, BORCS8-MEF2B, NOTCH1, KMT2D

Column: JHA2-6-e70126-s003.docx-0-PAX5
Genes (9): PIM1, PRKCD, STAT6, SOCS1, TNFRSF14, RB1, TNFAIP3, TCF3, PRDM1
